Gene lists read by software from the paper's tables and supplementary files (Rummagene). Names were converted to human gene symbols, whatever the organism studied; row order is not kept.

Genes (9): C9, C5, C2, SUPT20H, C3, C7, C6, C4A, C12orf57
Column: 41598_2021_4700_MOESM7_ESM.docx-0-Unnamed_1
Caption: larvae presented lower weight gain when fed with soy leaves with rTcTI (Supplementary Table **3**)  Supplementary Table 3

Paper: PMC8758671
